Gene lists read by software from the paper's tables and supplementary files (Rummagene). Names were converted to human gene symbols, whatever the organism studied; row order is not kept.

Genes (24): APOE BTN3A2 C1orf56 CD55 CD74 CD86 CNTN2 FBN2 FCRL3 HPGDS IL19 IL6R LRRC25 MST1 PILRA PXN SFRP4 SMAD3 SNAP25 SPARCL1 TNR TNXB TREM2 VNN2
Column: DAD2-17-e70202-s003.docx-4-Protein

Genes (61): APOE ARHGEF5 ASPN BCAN BTN2A1 BTN3A2 C1orf56 C2 CD109 CD1C CFB COMT CPVL CTSB DDR1 DKKL1 ENPP6 FUCA1 GAST GBP2 GBP4 GYS1 GZMA HLA-DRA HLA-E HRG HYAL1 IL1A KIR2DL2 KIR2DL3 LILRB1 LRP1 LRPAP1 LRRC37A2 LRRN1 LTBP3 MCTS1 MTHFSD OPLAH PCOLCE PDIA5 PILRA PILRB PLA2G10 PLA2G7 PLXDC2 PRTG PTGR1 REG1B RGMB SCARF2 SGSH SNAP25 TCTN3 TFF3 TMEM25 TNFSF12 TP53BP1 TREM2 UROD VMO1
Column: DAD2-17-e70202-s003.docx-5-Protein

Paper: PMC12538646
